Paper: PMC9481623
Source: Rummagene, which extracts columns of genes from supplementary tables. Genes are given as human symbols even where the study used another organism, and not in the table's order.

Column: 41398_2022_2144_MOESM4_ESM.xlsx-ADD_CD_SNPs-SYMBOL
Caption: Supplementary Data 2
Genes (57): CETP, APOE, DLGAP1, FOXO3, ASIC2, ABCG5, CCR2, MTHFR, DPP10, CALD1, NCKAP5, ALDH1A2, ADIPOQ, LPL, SMAD3, PON1, COL4A2, LDLR, SOD2, CNTLN, SLC30A8, APOB, LIPA, GLIS3, ZNF385D, PPARG, ACE, EPB41L4B, HFE, DNAH11, NECTIN2, GALNTL6, ABCA1, COL25A1, CDH13, DSCAML1, LIPC, STK32B, CACNB2, SLC9A9, FMN2, MTHFD1L, CAMTA1, ADARB2, ARID5B, CD2AP, ESR1, SDHD, TCF7L2, CDK14, ESR2, ARHGAP31, LRP8, ADRA1A, OPCML, KCTD10, HMOX1

Column: 41398_2022_2144_MOESM4_ESM.xlsx-IntersectGene_ADD_CD-CNTLN
Caption: Supplementary Data 2
Genes (76): OPCML, CCR2, RXRA, COL25A1, MTHFR, APOE, LRP8, FHIT, ADIPOQ, ARID5B, FGF1, CDH13, LPL, KCTD10, CETP, ENTREP2, IL1B, GLIS3, CALD1, EPB41L4B, SOD2, PTGS2, FMN2, NTRK2, CAMTA1, AGER, TCF7L2, IL6, ACE, ZNF385D, NECTIN2, SMAD3, PON1, DSCAML1, KIF26B, ASIC2, ADRA1A, DPP10, PPARG, ADARB2, TOMM40, LIPC, MTHFD1L, SPC25, GALNTL6, ESR1, STK32B, CD2AP, SDHD, HMOX1, SLC30A8, ABCA1, MMP2, ALDH1A2, APOB, ARL15, SLC9A9, ARHGAP31, PRKAG2, ESR2, HFE, RBMS3, CD36, SORCS1, CDK14, ABCG5, NCKAP5, FOXO3, DLGAP1, DNAH11, IMMP2L, COL4A2, LDLR, MAT1A, CACNB2, LIPA
